Paper: PMC5566335 (part 2 of 3)
Source: Rummagene, which extracts columns of genes from supplementary tables. Genes are given as human symbols even where the study used another organism, and not in the table's order.

Column: 41598_2017_9286_MOESM3_ESM.xlsx-IRG_DEG_CD4eaevs_T-naive-GeneID
Caption: performed high-throughput transcriptomic profiling of spinal cord tissues isolated from EAE mice at day **2**  Supplementary Table 2
Genes (1924): SNX33, ENTPD1, ZUP1, GMPPB, AMBP, PDXK, RAP1GAP, INPP5F, BRI3BP, OSBPL1A, DUSP6, COMMD1, CLCN7, SPOCK2, SFPQ, ABHD14B, RBM18, RND3, DBI, DACH1, FHOD1, PMEPA1, YTHDF1, NCBP2, DHCR7, TMEM67, SH2D3C, PLA1A, CNTRL, SERTAD3, CARD10, PPFIBP2, PPP1R12B, ADAM9, TNF, SCARB2, ECD, UBE2C, DHRS3, GATM, HNRNPAB, TRIM16, CYTH4, CXCL10, SYTL1, TNFRSF1A, PELI2, ZRANB2, TECR, LRP6, TREM1, GTF2IRD1, LAS1L, NRAS, CLEC4E, SORL1, CD244, ZDHHC24, PHYH, P2RY2, VAMP1, HBP1, DIPK1A, ZCCHC24, TRIM21, MARCKS, INPP5E, RUMY1, CNOT4, NHLRC2, CORO2A, MICALL1, DYNC2H1, JAML, PHLDA1, ORAI2, DNAJC3, IFNGR1, FMNL3, HDC, BAZ1A, PMP22, SULF2, LIAS, CCNO, TMEM191C, IPCEF1, CDCA5, APLP2, SH3BP5, SLTM, CTSS, BCLAF1, CCNB2, WASL, IL1R1, UST, H2AC15, ATP6V0A1, RBM45, RILPL1, SLC2A8, IL1R2, DGKA, SFSWAP, IER3, THRA, P2RY14, ZNF250, FAM193B, CREB3L2, FDX2, PLK3, PYCARD, SRSF5, ITGA4, PACC1, CCDC61, SDR42E1, POU2F1, RBM27, LYSMD1, CXCL3, UBE2F, PLAU, ETNK1, TTC3, DCXR, SULT1A1, IRF4, LBR, MAGI3, SGK1, TNFRSF1B, CAV2, KIF5C, RAB22A, LHFPL4, BRWD1, XBP1, GPN1, SAP25, PIM1, CRELD1, PGAP2, SH2D1A, GYG1, SH3KBP1, AMZ1, NLGN2, CHAC2, SYNCRIP, CXCL2, TRPM2, NIPA2, GLS2, SETX, GAMT, KYAT1, UTP3, TCF4, GNG10, PIKFYVE, MFSD6, FGFBP3, PARVB, CD52, MFHAS1, NAMPT, CCR5, PXMP4, ITSN1, PDGFA, IKZF2, OTUD7B, KLF9, LRRFIP1, SCD5, LRP1, CRYBA4, TMEM171, PTGDS, MPEG1, P2RY12, GLIPR1, CAMK1, ELK3, STX11, DTWD1, NSD1, CLN8, TPPP3, DDX60, NONO, HES6, SLFN12, CCL17, CXCL13, CD14, PIP4K2A, FBXO42, CEMIP2, FBXL5, ADIPOR1, AMIGO2, TNFAIP2, TACC2, ADAR, CNN3, AHCY, RCAN3, ZNF292, IRGQ, ATP1A3, ATP13A2, ADD1, URB2, F3, VAMP4, FOSL2, RAB6B, PEX6, RNF141, UNC5A, SDC4, TMEM184B, CKS1B, SOD2, TJP2, FGL2, SSH1, STAB1, CDC26, STRADB, HELZ, FNDC7, TMEM154, SNX21, TLE1, PTPRC, ADGRE1, NME3, MKNK2, PIK3R6, RGL2, BAHD1, TSPYL4, ABHD2, PFKP, PLXND1, UTRN, WDR3, ATXN7L3, TIFA, ZFTRAF1, CAMK2G, PPT1, KIF1B, RAMP3, ETFB, LBH, ST3GAL3, LSM7, SLAMF8, RUNX2, PRKAG2, RNF20, HSPA4L, ETV1, RDM1, KMT5C, PRG4, CCL4, ARRDC4, ZNF318, C1GALT1C1, MEX3B, CD300LF, SLC2A6, YPEL3, TMEM140, ASB13, NAP1L1, TMEM106B, BTBD6, SUGP2, ADCY7, DDIT4, PI4K2B, FFAR2, CKS2, PLP2, PRPF38B, XAF1, CASS4, OLFML3, AASDH, GBP3, IL18BP, UTP14A, BASP1, B4GALT5, LHX9, MGAT1, ARL6IP1, AKT3, USP45, SHISA5, RCL1, ELF1, FANCA, APOC2, RUVBL1, MAP3K6, UBE2H, PECR, PRNP, COX18, SAMD9L, PCYT2, PKIG, TSPAN13, LEPROTL1, CBR1, NUP153, CEBPG, CD3G, ADAM33, TCOF1, BFAR, DDB2, ABTB2, ST6GAL1, KLF7, MEF2D, PHETA1, CD44, BCL11B, APBB3, SASS6, CAPZA2, TIPE1, NUS1, GAS6, MMP19, FZD7, KDM4A, ZNF445, ARHGAP18, SLC66A2, PTPRO, TXNDC11, GALM, SEC22C, KIF23, HMOX2, DDX56, CHST2, CCND2, TMEM106A, PIK3CG, SNX2, ABCG1, MYO6, KLHDC2, PRC1, CHD9, BZW2, GSTO1, SLC39A4, NEB, XCL1, FBXW11, TIAL1, CPD, TMEM120A, GORASP2, ZCCHC7, RASGRP2, NR1D1, SLC6A6, CDC25B, CD200R1, GPATCH8, RARS2, SEC24D, TMEM178A, KLC4, N4BP2L1, ARRDC3, RSAD2, PLEKHH3, LDB1, NANOG, IL2RB, DTYMK, SH3GLB2, RGL3, LAIR1, MLLT6, WWP1, XDH, ICAM1, CAMK1G, PRDX1, CTSC, SLAMF6, BHLHE40, ENC1, GNG11, PPM1F, PPM1K, MDM4, TMCC3, CCL5, RABGAP1L, CENPE, IMPDH2, KLHL24, CD74, MOCOS, DUSP8, VPS18, DHCR24, DOCK4, ST6GALNAC4, ARMC3, SDCBP2, MEFV, HM13, PTS, RCSD1, MAF, TBX21, MCF2L, PCGF5, PCDHGA9, CD47, EGR1, AP1S2, CHST12, MBLAC2, CLK4, MMD, TRIP13, CHI3L1, EEPD1, POLA1, AMACR, PBXIP1, MSL1, LAPTM4B, PLAC8, SVBP, GEMIN5, TSPOAP1, MAGOHB, TTC7B, C1S, MTIF2, HFE, CAMSAP1, SLC7A5, TXNRD1, PTGS2, GINS1, TUG1, CIRBP, NAGA, AARS1, FCGR2B, MDFIC, KIF22, SNX30, GPR141, TSPO, CNTNAP1, CDS2, STK4, SRSF2, KRT222, ADAMTSL4, L3MBTL2, DGAT2, PON3, SEC14L1, MAU2, TMEM18, TRIP11, MAFF, NHSL2, ACTA2, LMO2, GRK2, POLG2, IFRD1, MAPKAPK2, CDKN1A, P2RX7, ANKRD26, GPATCH1, ZBTB5, TIAM1, PNISR, PTPN2, THAP3, RCOR2, PTTG1, LMNA, GPR146, NAB2, GCAT, DNMT3A, PRDX6, ST3GAL4, TCP11L2, ASNS, GSTM1, KDM5B, ABLIM1, SDAD1, KIF21B, BATF2, WDR13, ABHD13, HECA, SAP30, PPRC1, PLD2, TM7SF2, RUSC2, RNF149, POP5, BDP1, S100PBP, TSC22D1, PDCD4, ADA, H1-4, SELENOI, CCRL2, C2, NUP88, SSR1, NFIC, ABHD4, WDFY1, GNAQ, NPPB, TSLIG3A, LGALS3BP, PIGA, EIF2AK4, COMP, PLSCR1, EIF2AK1, AQP3, PROS1, HAP1, CDC42EP2, FAM43A, SLC15A3, NR4A1, SPICE1, AGFG2, NR2F6, LUZP1, GIGYF2, HSH2D, ITGAX, GADD45A, TNFSF13B, DTX4, FAR1, PELI1, ANKMY2, CD151, SRSF11, DAGLB, SLC37A2, MARCKSL1, RPF1, N4BP1, ZNHIT3, PITPNC1, EIF4E3, CRISPLD2, PPP1R15B, RWDD4, SDCCAG8, PPP2R2A, SLC31A2, FAM193A, TYROBP, DIP2A, PDK3, SELENOW, NOP56, UBR1, TYMS, ISG20, RAB3A, RPF2, IFRD2, PSMD7, NOL10, PRKCB, ARHGAP22, AFTPH, CD274, AMZ2, CCNL2, DRAM1, ARL5C, RCOR1, CNR2, TIMP1, STARD4, SOCS3, RFTN2, SELENOM, CPEB2, CRIP1, SLBP, CTDSP2, KIF5A, TENT5C, AKT2, B4GALT6, SLC4A7, C4B, SPINT1, IP6K1, STK39, OXA1L, CASP7, HSPA1A, CXCR4, MKI67, ARHGAP9, GBF1, VMAC, MRPL3, IPMK, OSBPL3, FAM111A, DPYSL2, CR2, HSPA4, MAX, BCL9, SYNE2, SREBF2, TFDP1, CSF2, VPS35, BYSL, CIBAR1, ZFP36, CX3CR1, GLIS2, TFEC, BCL6, LRRC59, TNFAIP3, ALOX5, SFT2D3, PPP1R8, TIPARP, NDE1, NCAPD2, PCYT1A, MRPS14, SCAMP1, SELENOP, ASB11, RASL11A, PLK1, CSTF3, MMP14, SMARCA2, ESYT1, ARHGAP29, NUSAP1, USP3, CHAC1, NOTCH2, ZBED6, RNF168, CABLES1, TLR2, PPM1L, NIPAL1, CRIM1, SCAPER, CSTF2, RNASEH2C, POLD4, DHRS7, PRR15, RAPGEF1, ARGLU1, SCAP, CETN1, ATP10A, RAB40C, CDCA8, CLEC2D, TXK, RRS1, STIMATE, PI4K2A, HAUS8, RUNX1, ATP2A2, IL18, PHIP, SORD, PGM2, GADD45B, WDR45, ADD3, ITK, SNX10, H2AJ, KIF20A, NHSL1, CBX7, H3-3B, DDX10, PDSS1, APPL2, APOD, AIF1, PARP11, HP, AEBP2, MAP3K1, XYLT2, IP6K2, SLC7A2, PTPRCAP, TOPORS, EXT1, LY6E, CD55, ADGRL1, ASL, SETDB2, RGS14, NR4A3, MTHFR, STK25, AMPD2, UTP20, IL12RB1, DCTPP1, SASH1, LRRFIP2, PACSIN1, CSF2RB, PSME4, JMY, CD2AP, RBM6, HAVCR2, NUP85, MRTO4, CARD11, SLC43A2, SETD5, DEK, SESN1, KBTBD2, CHCHD10, SDF2L1, CLIP2, NOP58, PAQR7, PAIP2, CASK, RASGEF1B, NEBL, HOOK2, SOAT2, CBX6, MAFG, CCNE1, PCNT, PARP12, TMTC3, DNAJB6, RBM43, CLEC10A, APH1B, DHX36, NAT2, OSCP1, HMGB1, ZEB1, PPFIBP1, ABRAXAS2, ZSWIM4, STX3, PLD4, FAM32A, ACSS1, SLC5A6, CCNJ, TTC39B, MAN2B1, CASP4, TPD52L2, PDGFRL, ELOVL7, CNN2, CDK14, ZBTB44, GRHPR, LIPA, ITSN2, SLC12A6, INTS6L, PITRM1, TRAPPC5, DUSP12, VEGFA, IFNAR2, HDAC7, USP31, SLC25A13, PCMTD2, IL27, LCN2, SRXN1, NIFK, COQ2, RDH13, ACVR1, SFI1, COL11A2, MLLT3, CTNNBL1, SLAMF9, UBE2D3, WDR62, OLFM1, NUP98, ART4, POU6F1, TGFB1, SPAG5, TIMELESS, CYCS, DDX6, PTPRS, CXCR3, NUB1, ENTREP3, RBM5, SRPK2, MGAT4B, OGFRL1, CPAP, TGM2, RND1, B3GNT5, LEF1, ACAP1, PPIC, CDK12, NCOR1, ETS2, CKLF, RNF6, WDR43, ADAMTS10, IL10RA, PLPP3, MNDA, VSIG10, CREM, DOCK10, TRERF1, PLK2, MERTK, CAPN5, TMEM192, FAM20C, RNF214, NUP155, ABHD8, FKBP5, LPIN1, ASPRV1, MIA2, EPHX1, ACOX3, CD83, SLC27A1, TGFBR1, RUNX3, MAP3K8, N4BP2, TMEM229B, RMND5A, RPS27L, NKTR, UBTD1, NFIL3, DAG1, NSD2, PFKFB3, RNF115, SP110, IFIT2, ACER3, CDKN2A, B3GALT5, DIS3, RAB8B, HAUS5, UBD, TMPRSS4, BIRC3, CD300LG, JDP2, MRPL23, FNIP2, DBP, AKAP8L, HAUS1, HCK, TLE2, AGAP1, IRF2BP2, STX17, PRKRA, VWF, CD3D, SNX20, LAMA3, SOCS2, SSX2IP, TGFB3, TAPBPL, LYPD2, ADAM17, GDF15, GBA2, PPP3CC, PHC1, DAB2, CHD3, TMEM37, PKN3, SLC12A7, IL1A, VCPIP1, ENTPD3, APLP1, KDM3A, DUSP3, CDC20, CYB5B, SMG6, MSI2, TMEM87A, SLC7A8, TNRC6B, SPP1, ITPR2, FBLIM1, MAT2A, GLUL, PLEKHA4, HMGCR, GPR65, KIFC3, CXCL11, CD33, PTK2, DUSP28, PBK, WIPI2, CITED2, COTL1, NECTIN2, RTN4RL1, KLF10, PURG, GMCL1, EEIG1, SPNS2, SELL, MAPRE3, ASH1L, SH3BP2, NFKBIZ, NME4, PHACTR2, DDX27, RAPGEF6, PALM2AKAP2, PLAUR, CRYBG3, GRINA, FLRT3, EML5, BIRC5, LCP2, DCLRE1C, SIRPA, VDR, HMGN3, EVL, AOAH, CASP1, IFT57, SERPING1, SEMA7A, MACO1, PSME2, NAV1, CREB1, CTSD, LDLRAP1, USP42, CISH, HEATR6, GCNT2, TSPAN32, MFSD2A, TUBD1, TCF7, ANKFY1, CFH, REXO1, KHDRBS1, HHAT, TDRD7, ARL11, ABCE1, DGKZ, MXD1, ARID5A, TRIM24, SLAMF7, NME1, TNS3, BBC3, PTAFR, SSBP2, USO1, KLRG1, MAN1A2, KDM5A, RHBDF2, RNF31, ATAD2B, SLC27A5, FGFR1, MLLT10, PXMP2, GCH1, PLCB4, LY6S, CEP350, MSRB2, KPNA4, MECR, MORC3, GXYLT1, KLF4, TOGARAM1, TUT7, SERPINB9, PCYOX1, RPS6KA3, TESC, FABP7, CTSW, TACC3, TTLL3, IKBKE, IFITM3, ZFC3H1, THUMPD1, VCAN, EEF2K, SARAF, TXN, H2BC21, TNFSF14, MMP12, ITGA6, PTPRE, GEM, ARHGAP35, LONRF3, UBR2, TRIM26, NUCLEOLIN, IKZF1, IZUMO4, PNPT1, NOD2, MCTS1, CGGBP1, RNASE6, USP36, GANC, GRPEL2, NFKBIA, SNX24, EEF1E1, TMED1, BAZ2A, TRIOBP, MYADM, PRELID3B, BRIX1, CYSLTR1, ADARB1, GOLM1, FRAT2, RRAS2, SF3B3, PLD1, ULK2, LSM6, TBKBP1, NR4A2, MCM10, VMP1, RALGPS1, GRAMD1B, METRNL, H2AC25, FGD2, NUTF2, STXBP1, ATP1B2, PLA2G15, AKAP8, IL23R, RXRG, GRAMD4, SLC2A5, UNC119, AFF3, SENP6, ANGPTL6, HOPX, EHD4, ITPKA, MRC1, GNE, KPNA2, FBXL20, DICER1, POLR2E, TRMT61A, SCARB1, IGSF6, PIK3IP1, GLRX, GCA, IL1B, MGST3, MOGS, CPNE3, ANKRD12, AFP, RASA4, LGALS4, SIGLEC1, SDSL, RORA, ABI1, IL4R, FLT1, RAI14, ZC3H7A, LRIG1, ZSCAN18, ABI2, ALDH4A1, ABCC3, DEPDC1B, NKG7, SNX18, PRICKLE1, IFITM2, RNF8, GPATCH4, CSAD, SLC12A4, MTHFD2, HMOX1, RBM28, RRP12, GALNT3, IRAK3, EPN2, LTBR, SRGAP2, CDKN2C, TRAFD1, ALDH6A1, MPP7, RAB20, PITPNM2, TAX1BP1, PILRA, MFGE8, UNC93A, ANKRD44, RNPC3, ANKRD23, RFX1, RCC2, MAP2K1, TM6SF1, PER1, PLEKHG2, NEDD4, TGFB1I1, SLC25A12, SUDS3, TET2, TCF7L2, NES, SNN, IL12RB2, TK1, TNFRSF12A, ATM, ANTXR2, NPM3, CEBPA, PFKM, PGAM2, ARHGEF4, LMNB1, ACRBP, SLC31A1, ACSL1, MDN1, IL13RA1, ATP11A, TIMP2, PDE4B, MPO, CCDC86, IL4I1, CLIC4, BTG1, LRRC38, ETS1, INO80, IQGAP3, FBXO21, GAS2L1, SLK, PLEKHA2, ASPH, NUAK2, DYNC1H1, FBXL19, MGAT4A, CDC42SE1, ZMYND8, FYB1, COASY, ASAP1, DYNLL2, ELP1, RBBP8, HLF, FLT3LG, NOP10, LPXN, PGAP1, ARHGAP45, DYRK3, STX16, SAA1, C3AR1, TUT4, APOBEC1, USP7, STK24, BCKDHB, DPEP2, CFLAR, ARG2, GLS, PRKACB, PDGFB, POFUT1, CSF1, TOR3A, MCOLN1, APLNR, ECT2, TOP3A, HCFC1, TMEM38A, RREB1, SHCBP1, IL16, TAF1, RSL24D1, IL18R1, KDELR2, MTCP1, SBSN, DOCK5, NAGPA, DOCK1, TSPAN2, GZMB, IL18RAP, TARS3, GBP4, CERK, ATF3, HERC1, KRABD3, DUSP1, CXCL1, MGLL, TPCN1, UCK2, SAR1A, LY96, SEC24A, DDX42, CXCL9, PLBD1, PDCD1, KPNA3, FKBP3, UBE2L6, AEN, LBX2, KRT16, SSBP1, MYBBP1A, VWA5A, ABR, TMEM176B, FCGR1A, CBX8, ING2, CHD4, APPL1, CRACR2B, DUSP4, KIF1C, PHF1, GOLGA3, ACBD3, ATP1B1, LCOR, ATRIP, UBTD2, VPS54, CCR6, DPY19L3, BCL2L15, LTF, CLCN5, DDX21, CDCA3, AVPI1, LAP3, CTU2, PMS2, CCL8, SFMBT1, C1QC, LHFPL2, RIF1, S100A9, NCOA6, CCDC28B, TBC1D17, SLA, CCR2, ADCK1, BTG2, SMO, ERRFI1, CDKN2B, RGS1, SNTB2, NMRAL1, LTBP3, GDE1, MX1, SLC41A3, SH2D6, SPECC1, TRIB2, PTMS, ZER1, NR1H3, GIGYF1, B2M, PTGES, DENND4A, CREBL2, STAT3, RHOU, SYDE1, RSF1, SRSF7, CDCP1, TMX4, DNASE1L2, TMEM109, RBSN, TLK2, ANKRD37, NSD3, GHDC, TENT5A, TP53, FMR1, DDX23, PIM3, THRAP3, ACIN1, OSM, SORBS1, ZC3HAV1, EXOC6B, MCM5, SMG7, BOP1, NFATC3, UGCG, DPY30, EIF4EBP1, MAF1, FABP4, PIK3AP1, SNX8, IDH1, LAMP2, CD86, CSRNP1, CKAP4, KBTBD11, ADORA2B, KIF13A, IQCE, BTBD9, FGD3, SNRPD3, BATF3, TBC1D2, SSR3, DUSP7, RRBP1, TMEM129, TTBK2, CNP, GPNMB, MLKL, ATG4C, EGLN3, OXNAD1, MGST1, RANBP2, NT5C2, TEF, MIER3, INHBA, RNASE4, RABGGTA, SLFN5, TPX2, TSC22D4, MVP, BFSP2, NSUN2, LTA, B3GALNT1, G3BP2, CASTOR2, RIMS3, GLIPR2, KIF4A, TTC14, FRMD4A, E2F2, MAPK12, FAS, SCCPDH, MMP2, ZYX, IRF8, WIPI1, DAXX, COQ10B, SMCHD1, CCL7, PRDM1, NDST1, MITD1, DYRK1B, PRKCQ, GSDME, NT5E, RCAN1, MRPL30, GYS1, ASCC3, SPSB2, LIF, AIG1, ENGASE, HCAR2, DUSP2, CCAR1, ADAT3, NOC2L, RCBTB1, VANGL2, STRBP, ACADM, ZCCHC2, RAB10, TSPAN4, CCNYL1, R3HDM1, PLOD3, CYP39A1, VCPKMT, FAP, IKBIP, SYNJ2, EMG1, SP4, SUSD3, BCCIP, CP, RASSF4, NECTIN1, MAPK1IP1L, ZMIZ1, NOMO1, RACGAP1, CACNA1D, HNMT, SERPINE1, SAV1, NAAA, LY86, GTF2A2, ATP5IF1, HPSE, RNF125, F11R, SMOX, SMC4, SIDT1, IRAG1, SPRED1, NUDT13, BRD2, TKT, SBNO2, RPRD1B, PNP, FPR2, CDKN2D, AHNAK, WTIP, STAT5A, SAMHD1, RELB, ARF4, PGS1, ALDH2, OSGIN1, DENND1B, MTFP1, RIN2, CBX1, CAT, ZDHHC21, MAP2K6, RNF19B, CLIC1, PHF3, TAF7, CCDC47, RNF24, GNB4, ITGB3, IFNG, RHOC, PGM2L1, HDLBP, HK2, PPID, MBP, HSD17B11, G3BP1, TTC39C, SLC25A44, ELAC2, IL1RN, NAPEPLD, HK3, MAPRE2, PRPF4, LAT, TEC, FEZ2, HBEGF, DEPTOR, PML, C1QBP, ST3GAL2, PLEKHF2, PLPP1, CCND1, RASGEF1A, PHLDB1, TAGAP, DNAJA1, CTNNBIP1, PROK2, GPR34, NPEPL1, FOXN3, PLEC, CDKN1B, NACC2, ITIH5, P2RY13, ATF5, IL10, CDKN3, CCL2, SPRED2, GADD45G, RIGI, KLHL17, FANCL, ZBP1, NDRG4, ESPL1, FARSA, NPDC1, FBXO31, ALDH9A1, TMED5, TFDP2, SGO1, PSMG2, PDPN, APOE, PPP4R2, TXNL4A, CLIP1, CLEC7A, TIAM2, TBC1D9, NUMB, GDPD1, ADAMTS1, IFFO1, IGFBP6, SLC29A1, RDH10, OXSR1, WHR1, TMEM132A, RGS2, SESN2, CD40, NUF2, ESM1, MRPS34, PDLIM7, DDX46, RAET1E, UBE2A, TMEM86A, HGF, LAT2, LRRC23, NT5C3A, MYCBP2, ING1, RBL1, TMEM176A, ZHX3, ITGB5, TREM2, ANKZF1, LALBA, CD38, SLC4A11, VAPB, DDHD1, HEBP1, LONRF1, SP100, TLE4, LMTK1, ENDOD1, APLF, EIF2S1, IL15RA, ARG1, FASN, TPM1, TMEM119, MIB2, MMP9, RGS16, PPP1R3D, EXOC3, OFD1, VPS33A, AKAP13, KLHL8, AK4, SFXN2, CYB5R3, PCM1, TM7SF3, MOB3C, BST1, ZBTB4, TIMM10, SBF2, EPAS1, ISG15, WTAP, ACOD1, UBR4, C1QA, CARD6, FBXO10, CTTNBP2NL, FKBP4, MINPP1, CDC27, DMXL2, ABHD12, STOM, NUPR1, RBM19, ST14, PLXNC1, MS4A7, PRF1, TBX6, UPP1, INSL6, MAN1C1, MSR1, NPM1, DNASE2, CTDSPL2, WDR74, CRYL1, BLMH, TBC1D1, THBS1, EGR4, ARID5B, CDK13, PLPBP, OGG1, DNAJB14, GSR, WDR46, EMP1, KDM4B, PKIB, PYHIN1, VCAM1, ESF1, PKD1, RGL1, CRK, TRIM56, PTP4A1, ACAA2, PYCR2, KCNH2, FCER1G, AP3M2, SRPRA, SNF8, MRPS25, TDP2, RBMS1, ZEB2, CASP3, SLC25A36, CCL3, XRN1, FRRS1, GIMAP6, URM1, CSTB, ALPK1, FPR1, COL20A1, PRR5L, EVI2A, THOC2, TMEM219, PARP3, FUT7, BAG3, HMBOX1, SLC7A7, S1PR1, UCP2, GABARAPL1, MXD4, PTGFRN, RBMXL1, MCM3, PTPN13, KDSR, CNST, GOLM2, S100B, OLR1, USP18, NFATC1, FES, ARL4C, DAPP1, CSRP1, TOR1AIP2, EDN1, PRCP, ASXL2, PRM1, VMA21, TOR1AIP1, FCGRT, RNPEPL1, ARHGAP31, HIC1, GNB1, DTL, CEBPB, TNFRSF18, CHST1, BAG5, AP1B1, HELLS, LILRB4, TTL, PHLDA3, GTF3C4, TCIRG1, PTPRJ, SCG5, TFB1M, MELK, SUOX, ANGPTL4, SFMBT2, MSH6, ADRB2, NCK2, CH25H, CYB5R1, GTPBP4, PRMT1, FMNL2, LRPPRC, GOLGB1, PRRC2C, ID1, PRKX, VAMP7, NLRC4, CDC42SE2, TESK2, CUL7, ADAP2, AACS, LMAN1, DTX3, KEAP1, AZI2, TBL1XR1, PMM1, KYNU, ETV6, SLC43A3, AKAP9, B3GNT8, GBP5, TAX1BP3, RGS18, UTP11, PHC2, PARP9, DAB2IP, GNPDA1, IL6, AXL, ARHGAP5, GPR84, CCNA2, KIFC2, ARMCX6

Column: 41598_2017_9286_MOESM3_ESM.xlsx-IRG_DEG_Th17iv_vs_T-naive-GeneName
Caption: performed high-throughput transcriptomic profiling of spinal cord tissues isolated from EAE mice at day **2**  Supplementary Table 2
Genes (1398): SFSWAP, MAF1, SAP30, SLC2A6, SP4, TNFSF13B, CSAD, AIDA, PLK2, MGAT3, ATXN7L3, CACYBP, MARCKS, GINS1, DSEL, ARL5C, CASS4, PKIG, DGKA, BCL3, NOP10, UBTD1, UNC13A, ORAI2, CCL17, TNFSF14, BTG2, PHLDA1, SDF2L1, NUDT13, ESF1, SLC4A7, IL23R, BID, CEMIP2, CD164, RAB6B, VGLL4, IL2RB, CDS2, CDK5R1, TMEM176A, SLC12A6, CREB3L2, BRI3BP, ABCG1, SMG7, LAT, SFT2D3, UST, NSD2, TMEM120A, RGS14, FBXL16, ATM, AHNAK, S1PR1, FOSL2, LDB1, HSD17B11, APBB3, RNF20, SLC12A4, WDFY1, PPM1L, H2AC25, NRCAM, KYAT1, MMP10, APLP1, TMEM109, MACROH2A1, ATF3, RBL2, ELF1, GRK2, GIGYF1, BCL9, MMP13, LTBP3, NDRG4, MPP1, RPL24, RBM19, ANKRD37, EGFL7, ACAD9, ADD1, SVBP, EMP1, INPP5E, BTBD6, BLMH, PITPNM2, CD47, CENPE, GATM, PILRA, P2RY2, NHLRC2, SNX8, RAMP3, TCP11L2, TAX1BP3, ITPKA, FGD3, CNTRL, SYTL1, DDAH2, PARP10, KDELR2, BBC3, TAF7, LETM1, REXO1, CCL3, CABLES1, STK4, SPICE1, IFI35, UBE2D3, RNF213, BCCIP, SCARB2, PRCP, IL10, GLRX, EGLN3, FPR1, SAMHD1, ARRB1, CKS2, GGCT, ADAR, SSX2IP, PTGFRN, TGFB3, PDCD4, STX17, EIF4E3, PDXK, SIX5, SFPQ, HMGCR, CIBAR1, PHETA1, MAF, TFB1M, NAB2, HCK, CUL2, STK36, LRRCC1, SYNE2, SSH1, STX16, TM7SF3, CLEC7A, IKBIP, MCF2L, ITGAX, MMP14, MRTO4, DIP2A, TMEM171, CPD, PDK3, UGCG, HSPA4L, PRF1, ACVR1, GSR, TACC1, MYCBP2, RPS27L, KPNA2, APOE, EML5, AXL, TRIM21, CRTAP, TET2, MOB3C, GALNT3, H2AC4, CPNE3, STK35, GTF2A2, ENDOD1, PLAGL2, UBE2A, CYB5B, ADAMTSL4, SNX21, AGL, DENND4A, SF3B3, CYFIP2, KPNA4, YWHAG, PRUNE1, LBP, SORBS1, BFSP2, DYNC2H1, DPY19L3, PLA2G15, GZMB, MECR, LMO4, RAPGEF2, SNN, ESPL1, CDKN2D, TOP3A, PEPD, ULK2, EPHX1, PIM1, ST6GAL1, KIF21B, RPF1, SC5D, IRF4, ATAD2B, ZEB2, NDST1, STARD3, OSCP1, CDC42EP2, PRELID3B, CBX8, DIPK1A, GPNMB, NRAS, LDLRAP1, XBP1, IL20RA, INPP5F, TIMP1, ADAM33, PSME1, RCSD1, NFATC1, KLHDC9, PRR15, OASL, KLF9, CAB39L, ADAMTS10, DDX1, HAVCR2, KHDRBS1, ARRDC3, PSMB9, CNN2, ALDH6A1, NR1D1, SDCCAG8, RPS6KA3, PALM2AKAP2, WDR43, EVL, TYMS, RHBDF1, HOPX, ZMIZ1, BDP1, PLSCR1, TMEM119, ZNF318, DUSP28, PCDH7, SMURF2, SAR1A, MSMO1, RNF125, SETBP1, PRKCB, MLKL, FRAT2, PHC1, DTX3, HLF, SAXO6, ABCB4, HVCN1, JAK2, LTBR, CDKN2A, LPP, TRMT61A, RCC2, MRPS25, DGKZ, UBR2, ADRB2, GADD45B, CDKN2B, IL6, TBX6, SARAF, NEBL, ASAH2, MANF, HELLS, USP7, AP1B1, MRPL23, CDCA5, AACS, HGFAC, TSPAN32, TMEM53, APH1B, ARHGAP29, SLTM, RASGRP2, GPATCH1, SCAP, TRA2A, CARD6, RNPC3, PHC2, IGFBP6, PGM2, BCL2L14, SCAMP1, HFE, PLD2, UBR4, MAFK, AIG1, ETS2, YTHDF1, POLR2E, CCDC86, LBR, LCN2, TCF7, PPID, DIABLO, ART4, CTDSPL2, MICAL1, CYB5R3, AKAP8L, DDB2, CTNNBIP1, EIF3C, DAB2IP, SLAMF7, NONO, DNASE2, OSBPL3, HOMER1, GBP5, KIF22, DYNC2I1, GLIS2, FSCN1, OXA1L, FAM193B, ALOX5, CXCL11, RWDD4, PI4K2B, CD86, TPH1, TBC1D2, IKZF1, FBXO36, CSTB, SGCB, DPEP2, BBX, NUMB, BRIP1, STXBP1, RHBDF2, BIRC5, TRIM56, ENPP4, ARRB2, TMEM67, SLC7A4, GMCL1, PRKCQ, SERPINE1, MAP3K8, USP45, CCR2, CRYL1, MFSD2A, CD244, CDCA8, HMGN3, RBBP8, EBF1, NSD1, CDC25B, IDS, NKIRAS2, DTL, FAM32A, PHIP, CIRBP, STAT3, RILPL1, MEX3B, SPCS2, ABTB1, DCTPP1, CDH17, CUL7, SLAMF6, HSD17B4, INO80, TRIOBP, MIB2, GSTM1, SCG5, DHCR24, PCYT2, RGL2, SLC12A7, MGAT4B, CDK5RAP2, IER3, CD74, CALY, WDR62, SNRPB, OAS2, TRIP12, FGD2, ALDH4A1, CHST12, STK24, CCL24, TXK, HCAR2, IFIT2, PLEKHH3, ANKRD26, IFT57, KBTBD11, SOCS1, STARD4, DOCK5, ENO2, ARHGAP9, TXNL4A, NDE1, SAMD9L, CCNL1, SLC39A4, CNBP, NPDC1, DNAJC3, CD300LF, BCL6, ZDHHC21, SGK1, DEPDC1B, CSF1, PBK, CD55, NOXO1, ATG4C, COQ2, NAGA, ATP11A, CPEB2, ENTREP3, BCL11B, DYNLL2, UPP1, SLAMF8, SESN2, ARMC3, IDH1, NMI, NUP153, PCDHGA9, OSBPL1A, HSH2D, SGO1, CD151, ADARB1, MYBBP1A, SH3KBP1, TPCN1, METRNL, BMF, NOL10, UTP20, JMJD1C, TJP2, PPFIBP1, TBKBP1, SH3BP5, FKBP4, XYLT2, FGL2, CDC26, CLIP2, RABGAP1L, DUSP10, VEGFA, FILIP1, ST6GALNAC4, LHX2, MELK, IFIT1, DNAJB14, DENND2C, GSDME, NOD1, NEB, SREBF2, NT5C3A, TRIM16, GMPPB, AVPI1, TMEM154, ANKRD28, VMAC, TMEM87A, F11R, PLEKHF2, KLF8, FOXN3, ARHGAP6, BACH1, BCLAF1, IRF7, RUMY1, SHISA5, MSL1, TTLL3, TMCC3, SPOCK2, THYN1, PXMP2, IFRD2, SVIL, ST14, MICALL1, LEF1, RASSF3, CRISPLD2, LCOR, GNB1, CYSLTR1, ACSS1, NAV1, PIK3IP1, WDR74, PHLDA3, NUDT5, PRR5L, SELENOP, LGALS9, EEF1D, OSGEP, IL18, IFIT3, ITK, DYRK1B, FAP, VPS35, RIGI, SQLE, DNASE1L2, ARHGAP18, AASDH, PES1, RUNX3, NUSAP1, NFKBIZ, VAMP1, LYRM1, LY75, EPSTI1, MIER3, MRC1, RNF149, G3BP2, CLK4, KAT2B, PINX1, TIMP2, BEND4, EIF2AK4, LUZP1, GPN1, MOGS, S100A9, GCAT, NEDD4, DDX6, FLCN, SSBP1, RNPEPL1, RTKN, CR1L, SLC38A1, CD163L1, KLRG1, FUT7, IFFO1, DUSP3, CEBPB, CDC42SE1, POP5, GYS1, EGR1, RCBTB1, ITGA4, CDH15, LAT2, STBD1, LUM, RHOC, ARHGAP45, ZBTB25, STAB1, KRT16, RNASEH2C, CD44, GIGYF2, INTU, PCYOX1, IL4R, CLIC4, NR3C1, ATP1A3, NLRC5, DBI, MTHFD2, SELENOM, AQP2, BCR, THRAP3, CPM, SMARCA2, ZSWIM4, ETFB, KLF10, SLMAP, H2AC15, AFP, RTP4, PARP3, SP110, GAS2L1, SLFN5, HECA, FNIP2, CSF2, LMAN1, TUBA8, SLC31A1, ZDHHC24, GCNT2, DDIT4, AFF3, MITD1, UBD, ZCCHC24, TMEM219, CXCR4, EML1, PTPRJ, AGFG2, PHF1, LAS1L, NECTIN2, STIMATE, SIPA1, LGALS8, AGPAT3, PFKFB3, DDX46, ITPKC, IL12RB2, MAP3K6, TPX2, RFC3, ARID5A, ACRBP, PLK1, CD2AP, SLBP, MPO, ARGLU1, GPR141, NUAK2, SEMA7A, USP12, ITGB5, PPP1R3D, PRKRA, DGAT2, BHLHE40, TMTC2, SLC39A14, IFITM3, TMEM184B, FAS, IL1R2, ROMO1, PACSIN1, SH2D3C, RIF1, SUSD3, GDPD1, SMOX, PML, RASGEF1B, MAP3K11, MEFV, PVR, MAN2B1, NEK4, GYPC, HMGB1, MAGT1, BRWD1, KIFC2, PTGIR, BLM, PEX6, SNX20, RGS1, ADORA2B, SRSF2, CDC20, MAPRE2, LSM7, COMP, LRPPRC, HMOX1, LIAS, PRDM1, MKNK2, SYNJ2, TPST1, FCGRT, CSTF2, LRRFIP2, UNC119, USP48, SDC4, BATF2, PTGS2, FFAR2, GSTO1, CTSW, GBA2, AKAP13, BCL2L15, SLC27A1, TLE2, PPARGC1B, SYNCRIP, HDLBP, LRRC23, WDR46, KRABD3, SIRPA, MAST3, SSR3, CIT, ANKMY2, UBR1, POFUT1, LBH, VCPIP1, ELAC2, VMA21, TREM2, CHD3, MAFG, RRBP1, GRIPAP1, SEC24A, NUP85, MGAT1, SPAG5, RASL11A, CPAP, PRKACB, CASTOR2, RNF8, OGFRL1, BCAR1, ARF4, MEF2D, TKT, RBSN, NACC2, CCNE1, ABHD8, CDK11B, GTPBP4, KIF5C, SPECC1L, TYROBP, PRPF38B, TM7SF2, RAPGEF5, BST1, PLXNC1, FMNL2, HBP1, STOM, PLK4, GLS2, CBX7, LRRC59, GADD45G, TRIM26, IRF8, TBC1D17, NMRAL1, UTRN, FAM131A, CDKL3, SERPINB2, MOCOS, GRINA, CD72, RREB1, NECTIN1, ACAP2, DUSP4, BAG2, PLEKHG2, TGM2, SCARB1, TRIB3, TBL2, PDPN, CREBL2, TBK1, SLC7A2, SLC16A11, KBTBD2, CREB1, PRNP, ARRDC4, N4BP2, FDFT1, SSH2, MRPS14, EXO1, CREM, PPRC1, SLC37A2, ABCC3, AHCY, STK10, DPYSL2, PRDX6, SMC4, ABHD4, GNAQ, AMPD2, CCL4, SESN1, AMIGO2, IL18RAP, EMG1, C1S, FDPS, PHACTR2, MMP9, SSBP2, CDC42SE2, DDX21, ENGASE, ENTPD3, ATP6V0A1, TACC3, PHLDB1, IFITM2, NUF2, PIK3R1, VAPB, ABLIM1, PNPT1, KIF13A, MBLAC2, CEP250, SP100, NSG1, TSPAN4, LAMP2, ADCY7, FYB1, GNG10, SBF2, TACC2, DNAJA1, PRICKLE1, DBP, OSBPL2, PARP11, MDN1, CD14, RASA4, MGST3, PRKAG2, RAPGEFL1, REP15, NR2F6, MGST1, PTS, CDKN2C, BCKDHB, MYADM, TDP2, CDCA3, ACOD1, SHCBP1, TIAL1, ETS1, FPR2, MYCN, GXYLT1, YPEL4, NUCLEOLIN, SH3BP2, RNASE4, SLC39A8, TAF3, NICN1, CALHM6, CLIP3, ARMCX6, AKAP8, ZFP36, MARVELD1, RND1, CR2, CNP, FLT3LG, DBNL, CGGBP1, RHOU, SLC20A1, OLFM1, CDKN1A, ACIN1, IL1R1, COL11A2, GABARAPL1, FCER1G, PKN3, MVP, MLLT6, RNF19B, GYG1, RAI14, LONRF3, TK1, GNPDA1, SPP1, FADS2, AZI2, TMEM191C, COX16, SDAD1, CASP3, TXNIP, IPMK, SLC30A1, PGAP6, HPSE, GOLM1, BAG5, COTL1, DUSP12, ADA, RTN4RL1, ADIPOR1, RNF135, UTP11, PTPRC, FMR1, YPEL3, FAR1, SUDS3, THRA, GIMAP6, FBRSL1, LPXN, EHD4, TFDP2, GHDC, TTC39C, RBM28, STX11, AEBP2, VPS37B, HIC1, NCBP2, IL12RB1, IFNGR1, SOCS2, SORD, KLHL17, MDFIC, GNG11, ATF5, AK4, POLD4, HMGCS1, TSC22D3, KBTBD7, GFPT1, LRP1, DAXX, SNTB2, SLC4A8, PMM1, TPD52L2, GCH1, HOOK2, RABGGTA, UCK2, EPN2, TMEM176B, SGO2, DOP1B, CASP4, MCM10, TMEM218, MCM6, ASNS, PLXND1, ANTXR2, ATP1B1, ZCCHC7, CCRL2, GRAMD4, KIF20A, NOP56, ASAP1, LHPP, SLC15A3, CKS1B, SPECC1, RDH11, MYO10, PLCB4, PKD1, FAM20C, RFX1, SETX, SLC43A3, APOC3, AGAP3, ZBTB44, DOCK8, HK2, PSTPIP1, TAGAP, STX3, JDP2, IQGAP3, GPCPD1, DAB2, MGLL, ARHGEF4, CBX1, SAP25, COL18A1, SLC25A13, SCO1, CYP39A1, SLC7A3, DUSP2, CAMK2D, MAPK1IP1L, AQP3, CXCL3, FKBP3, CELF4, AMACR, SPRED2, ZMAT3, IPCEF1, KIF5A, ECT2, CLEC4E, TBL1XR1, COX7A1, RAB8B, NFIL3, CHAC1, CSF2RB, FBXL19, GAMT, CD38, CARD11, MAX, RGL1, PDE2A, NSMAF, SELENOW, MX2, LRRFIP1, CCDC92, PLBD1, MTHFR, PTPRS, CCL2, SLC5A6, SUGP2, THBS1, TFG, SRGAP2, HERC1, RAP1GAP, CCR5, USP18, SLC2A8, CCNB2, NME3, BRD2, CCDC61, BBS5, MXD1, PPM1F, L3MBTL2, CILK1, IDI1, ADAM9, SRSF7, NAP1L1, RBM5, ANKRD23, CEP350, SBNO2, PROS1, PFKP, KCNH2, GNB4, SRXN1, ABTB2, ARG1, RORA, TUG1, ENAH, APOC2, NFAT5, DDX10, MSRA, CRYBG3, SPRED1, LMNA, E2F2, CTNNBL1, NPC2, GEM, USP3, ADCK1, PTPN13, ASB13, MRPL3, RASGEF1A, TRIP13, SULT4A1, LIPA, IP6K1, ATRIP, IL16, N4BP3, LHFPL4, CWC15, PNKD, MAGED2, RNF139, WIPI1, MIA2, SDCBP2, VDR, AKT3, LEPROTL1, SOAT2, INTS6L, CAMSAP1, HM13, CHST14, DCXR, VPS54, PTTG1, PDGFB, CMA1, ADGRL1, RAPGEF6, TFDP1, PTPN2, PITPNC1, KIF4A, SLC27A5, LOXL2, KCTD9, SMAD3, ULK1, FAM111A, NFXL1, ACP5, ACAA2, LILRB4, PON3, PGAP1, CDKN3, AP3M2, RIN2, CLCN5, MAPRE3, FES, CASP6, IL4I1, IGF1R, CNR2, BTG1, AARS1, UBE2C, UBA7, PACC1, TNFRSF18, PPIC, ST3GAL2, DYRK3, B3GALT5, RFTN2, SCCPDH, CD226, PIP4K2A, CFLAR, MS4A7, TSPAN2, PLPP1, EXOC3, ATP2A2, ITGA6, SORL1, PPP3CC, LY96, SSR1, MAPKAPK2, NCOR1, BAG3, NFIX, TGFB1I1, FZD7, SFXN2, LAMA3, SYDE1, VMP1, SMC2, INHBA, HAL, TNRC18, LY6S, HNRNPAB, PTK2, GPR65, MAN1A2, JARID2, SELL, NUS1, BZW2, PSME4, NCK2, TMEM132A, TSPOAP1, RETREG1, FCGR2B, HBEGF, PLEKHA2, NCAPD2, RNF24, PTPRCAP, ATP5IF1, MBP, TTC39B, EIF4EBP1, CORO2A, THUMPD1, UBE2H, BFAR, PFDN2, CYP51A1, LIF, FANCA, NPEPL1, MCM3, GRHPR, H2AJ, TMEM140, XRN2, H3-3B, BAZ2A, ABI2, OXSR1, DYNC1H1, SCD5, TCOF1, RUNX2, ZUP1, PLP2, USP36, SIDT1, GPATCH4, MORC3, FABP4, LCP2, POLG2, CD40, MKI67, ETV6, STRA6, CISH, OPTN, RACGAP1, MSRB2, TAPBPL, PI4K2A, ASPH, SLC66A2, ANKRD44, CKLF, TTC3, MCOLN1, PTPRO, SRSF5, NIPA2, ADD3, ZER1, PYHIN1, SCGB3A1, GLIPR2, TTLL1, AKT2, SMCHD1, ANGPTL4, ITSN2, STK39, CFAP45, CTU2, UBE2E1, IKZF2, PPFIA3, TRAPPC5, PDLIM7, GRAMD1B, TXN, ATP8B4, TCF4, TLE4, HSPA4, IKBKE, SGK3, POU6F1, NUPR1, DICER1, CCNA2, PTPN14, ELOVL7, TIMM23, KPNA3, IL1B, H2BC21, SLC4A11, WWP1, NLGN2, PGAM2, ZYX, ITPR2, SLC7A5, E2F3, CHCHD10, PRKAR2B, PCNT, PRC1, PPP4R2, IFNAR2, PTGES, ELP1, HAUS5, BATF3, AIF1

Column: 41598_2017_9286_MOESM5_ESM.xlsx-IFN-beta_3yrs-Genes
Caption: Supplementary table 4
Genes (34): SLC20A1, FAM13A, FCN1, TRAF3IP3, CCNDBP1, SSBP2, CYP27A1, GM2A, MBD4, ARRB1, MICB, LILRB3, PLCXD1, PPARD, RMC1, CD86, ILF3, SYNJ2, BLVRA, CCNT1, APLP2, BRI3BP, NFIC, LILRA2, CAPN2, HMOX1, CHP1, AHNAK, ARPC4, TRIM38, PRPF3, GCH1, MTF2, DNASE2

Column: 41598_2017_9286_MOESM5_ESM.xlsx-IFN-beta_3yrs-Symbol
Caption: Supplementary table 4
Genes (34): ENTPD1, BLVRA, CD86, ILF3, CHP1, APLP2, ETV6, TRAF3IP3, ARRB1, HNMT, SKAP2, ZNF467, IFT20, PRKAR2A, APBB1IP, NACC2, GLIPR1, TTC3, SYNJ2, CCNT1, TRIM38, GCH1, FAM13A, BRI3BP, AHNAK, CPT1A, NFIC, KAT8, IRAK3, RMC1, KCTD12, VAMP1, SAMHD1, TKT

Column: 41598_2017_9286_MOESM4_ESM.xlsx-CIS_IRG_DEG-Symbol
Caption: CIS, 220 in RR-MS, 480 in PP-MS and 409 in SP-MS respectively (Supplementary Table **3**)  Supplementary table 3
Genes (240): PSMA2, TNFRSF25, SKP2, TAPBP, CXCL1, GPR18, RIGI, ZNF230, GPI, SNRNP70, AMT, BIRC3, TREM1, SLFN5, ADK, RIPK2, DDIT3, RGS1, TLR6, BAD, RBM4B, PDLIM7, CHP1, SLC25A6, NLRP3, POLG2, DHTKD1, SMAD3, TSEN2, SLC35D2, ZNF211, CROT, FCAR, HSPA1B, NFATC3, S100A9, GABARAPL1, CXCR4, PARP2, MDC1, SCAMP1, MXD4, CENPM, TSEN34, FBXO5, DAPK1, CD69, IFIT5, TSC22D3, HIVEP2, DUSP4, MCM7, CPOX, CCDC69, KLF6, SLC30A1, SOD2, CCR7, NACC2, ESS2, RAB20, RNF41, DUSP1, PLAA, ADM, PDZD8, CDC42EP4, GNA15, CD14, DUSP2, AVPI1, GM2A, SIRT4, GMFG, PRKAA1, MPPE1, VAMP1, RECK, KIAA0040, SPOCK2, RTN1, BLTP2, KLF2, ZSCAN9, FOSL2, CYBB, MCOLN2, SOX4, ABHD5, NT5C2, KLRK1, C1orf56, PTPRO, FRY, NEMP1, GIMAP6, SOCS1, ZNF200, TNFSF14, GLS, CISH, ERG28, GK, HNRNPDL, N4BP2L1, HNMT, SLC20A1, EDRF1, ATM, CDS2, RAC2, RALGDS, WSB1, BCL6, STK17B, C1QB, CD52, TRIB1, PLEKHF1, TNFAIP3, ACYP1, ZMYND10, TK2, NRG1, ZNF684, JADE1, AQP9, RBM5, PRKD2, HMGB2, BRD8, RRP1B, HOMER3, ARRB1, TRAF3IP3, KIF1B, DDIT4, RNF44, ZNF212, CSRNP1, ST3GAL5, DENND2D, EXOSC2, FAM3C, MLEC, TRAF1, NPAT, TRIM32, ENOSF1, TLE3, ZBED4, DNPEP, ZBTB18, HLTF, COP1, TARP, TRIM22, CSTF3, IRAK3, SYNE2, DYRK2, IKBKB, ZNF202, PLK3, CD2BP2, PRMT2IP, NAMPT, PARP14, CTBP2, HLX, ARHGAP25, XPC, CHSY1, ASGR1, BLVRA, PURA, EIF1, CDKN2D, MBD4, PHF11, VEZF1, ANG, NPR2, MIA2, RSBN1, MSMO1, STARD5, SLC15A3, ZFYVE26, HBD, STK3, TBXAS1, ARAP1, MT1X, RALGPS1, DIDO1, SQOR, OSBPL1A, MAPK3, GIMAP4, ICAM1, NPRL2, RTP4, FPR1, CAMK2G, MAPK13, UCP3, TUBB, PIN4, DNASE2, LY86, ZNF614, THEMIS2, ST8SIA4, LPIN1, ADRB2, S100A12, GIMAP5, RIPK1, CRKL, RNASE6, RAB6A, TKT, INPP4A, CRISPLD2, RMC1, ICAM3, PHF20, VPS45, RTN3, NAA16, BTRC, IRF9, TAF5, PTPN2, IRS2, CLMN, ASB1, MANEA, SLC19A1
